Source: Rummagene, which extracts columns of genes from supplementary tables. Genes are given as human symbols even where the study used another organism, and not in the table's order.

Genes (5): ABCB4, ABCB6, ABCG4, RPS17, TAP1
Column: 41598_2019_56134_MOESM1_ESM.doc-1-Gene
Caption: However, significant differences in gene expression due to age and sex were observed (Fig. **1**)  Supplementary tables

Paper: PMC6925122
